Paper: PMC8783473
Source: Rummagene, which extracts columns of genes from supplementary tables. Genes are given as human symbols even where the study used another organism, and not in the table's order.

Column: 12957_2022_2487_MOESM2_ESM.xlsx-promoter_939_homer-Unnamed_9
Caption: genes is known to be positively correlated with the occurrence and development of tumors [**2**]  Additional file 2: Supplementary Table 2. Promoter DMRs identified in cfDNA of colorectal cancer patient plasma
Genes (622): LDOC1, RAB21, AMN, HAS1, MUC4, CPT1B, PLEKHB1, TBL3, SPANXA2, CIMAP1D, DIDO1, TRIM10, SNX8, KCNAB3, FBXO44, CHST7, RBFOX1, TSPY2, MLF1, LRRC37A2, SSTR5, CELF6, GRIK5, IL34, IL36RN, BANF1, PLA2G2E, ZNF662, CST3, SLC4A2, SOHLH1, PPP1R3F, DIP2C, MEIKIN, GSR, SLC24A1, OR6V1, ZNF180, RPS29, TMEM92, GRHL1, MAGEA12, RHOBTB1, SACK1E, ANO7, LRRC37A, FAM222B, KCNJ11, SSBP2, MC5R, FAM178B, ADGRG1, PPT2, WHR1, UBE2U, ASPHD1, USP17L4, SERPINF2, KRTAP2-1, ATN1, PCGF3, BMERB1, RIPOR3, DEFB104A, REX1BD, POTEF, SSTR3, KLHL33, GSPT1, MUC5B, ABCD1, CRYGC, PTPRN2, SLC16A2, RBM42, ADSS1, OPN1LW, SPATA46, FOXN2, ACTN2, MRPS22, SPANXA1, CD320, MAB21L4, SPI1, DLK2, POTEI, NDUFAF1, HNF4A, LMNA, SPAG7, CREB3, C2orf81, SLC35E2B, ARHGAP40, PKM, COX8C, FCMR, C2CD2, TTC34, ARHGEF9, LSAMP, MARCHF4, RFX4, PSMA1, PGAM5, QRICH2, FAH, ATP1A4, SEMA3F, MLLT3, SULT2B1, AP1M2, POTEE, SERF2, TG, NAT14, RHOT2, TMOD4, PYCR1, CDK10, CRB2, NPIPA7, AP2A2, ALOX12B, HOXA5, EFNA1, EBI3, LCK, ADAMTS9, ITIH3, COPS9, SLC1A6, SERPINB13, PLXND1, FOXJ2, ZHX2, GARIN1B, RTP5, ELMO3, SLC13A2, JPH4, INSL6, DGKZ, TMEM132E, TNS2, SLC29A4, TP53TG3B, MARVELD3, CACNB4, ACYP1, SLC45A2, GJC2, GABRA4, MAGIX, RNF183, HBD, KCNH2, RIT2, AADAT, NLRP7, GGT5, LNX1, ITPK1, NME2, UBXN2B, NCOA3, EFNA2, PDE4A, CIMIP2A, RPL7L1, SHOX, GRM4, PI16, APOBEC3F, SPRING1, CMYA5, NAPB, CST1, KCNT1, NKX6-3, AMZ1, CLDN2, PROX1, SKP2, ISM2, BDKRB2, CFAP157, KPRP, BACH1, NT5DC2, TMEM125, SMU1, ZNF74, MBD1, TMEM88, USP17L8, PRKAR1B, RNF113A, KLHL40, PKD2L1, ZNF71, PLEKHM2, RPS6KL1, TEX12, PRAF2, MOBP, MEAK7, KLK14, CSF2RA, MCCC1, PDE4DIP, PDCD6, ARHGEF4, ZNF320, NCOR1, FBXO17, FGD3, ALDOC, RXFP1, SLC37A4, PASD1, FTHL17, NEK7, GRIA3, DBP, PABIR2, CNTNAP1, RHPN2, CRYAB, CARD14, CHM, PLIN3, IRGC, JPT2, TMEM35A, PSPC1, PMPCA, RUBCNL, COL8A1, RANBP1, NLGN2, SCAP, TMEM54, XRCC3, FHOD3, NME8, FASLG, HDC, ZNF773, KRT72, FXYD1, THUMPD2, ASB2, TRIM15, KLF17, FEZ2, SLC16A5, MS4A12, DEFB108B, SSC5D, CNTNAP4, NFIX, INSL3, ZNF462, THOC7, KRTAP10-11, TMEM213, INAFM1, CYFIP1, KCNE2, CUL1, SYT12, IQANK1, AVPR1B, RBM10, VPS25, GDPD3, EOLA1, WIZ, OPN4, NPHS1, C9orf43, LYPD4, PXMP2, UBE2I, TTBK1, SLURP1, TELO2, EMD, LRRC24, GPR101, PLIN2, LSP1, LRFN1, ELMOD1, AHR, KCTD11, CSAD, NUFIP1, AGR3, GDF11, ELK1, CX3CR1, FGFR2, REC114, LIFR, MBP, SLC45A4, NIPA1, HSCB, MRGPRE, ACER2, MB, OR5D18, CLPSL1, CD200, MAP3K20, FASTKD1, IPO9, GP6, DDX51, KRTAP2-3, C19orf81, EMILIN1, PTAFR, DMTN, ANAPC7, METAP1, RALYL, ADAP1, GBX1, CGREF1, SEZ6L2, MINK1, ACKR1, NUP155, TNFSF9, DDR1, PRAMEF19, NCKAP1, MREG, FSTL1, OR6B3, TRIM2, PCTP, PAXBP1, PNCK, TCIM, NSD2, HIPK4, ZNF48, SPACA5B, SPAG11A, CAP2, ASPA, RPS16, LITAF, FXYD5, LILRB4, VILL, PSG1, HIRIP3, SLC35G3, TBCB, CARHSP1, HNF1A, ZNF512B, SPANXD, CCDC15, RASGRF1, DFFB, INAVA, PDCD1, VWA7, KCNA7, GRK7, ZCCHC24, ANO6, ARSA, FAM186A, PON3, LRRC8E, TIGAR, PCED1B, ANKRD40CL, MRGPRG, SV2B, PAQR4, TOPAZ1, TMEM256, SYCE1, RASGRP4, RNF186, RGPD4, NDUFA1, CRTAM, AKIRIN2, ATP6V1G2, ZNF239, TRIM32, ZNF18, TMPRSS6, GSE1, RBBP8NL, UBE2L3, SP6, THPO, BHLHA15, CTNS, AQP2, SYT3, NANOG, FAM221B, ARHGEF1, MAP3K7CL, RGS11, PRDM14, SENP6, MAMSTR, CAV3, ALDH3A1, CCDC83, SCNN1G, SLC28A2, CENPB, OOEP, PLEC, LOC124900286, PMEL, CCDC8, FCHSD1, HCCS, ZNF300, COL9A1, CTAG2, SELENBP1, GPANK1, SCNN1A, IGF2BP2, SBNO2, HPF1, ORC4, NOTUM, CACNG7, DYNLT4, IL3, MUC12, SPHK2, KCTD21, DNAI1, MAMLD1, ST3GAL4, CLDN7, SLC6A19, DNAJB5, PSMD5, TMC5, GPR142, ZNF705B, HAMP, CLCN2, TBCD, PCP2, C1orf54, NEDD4L, MAGEA4, UBE2QL1, SERINC2, GNG8, ZNF585B, IRF7, KLHL22, ZNF845, CLEC3A, CRYGA, CXorf49B, BEST2, PRRG3, MUC6, LIM2, CPNE1, PANX2, TMEM201, DOK7, CABS1, TGM7, SLC25A6, AURKC, ABR, TRIM24, PLEKHA7, CPN2, ZNF114, XAGE1B, SCGB1A1, TGM2, ADGRF5, FDFT1, TPTE2, KRTAP10-12, SMYD3, ECE1, PNPLA1, BAZ1B, SMAD4, ARHGAP45, CCKAR, RGS3, FZR1, PRR23D1, DCHS1, ADGRA1, NXT2, HOXB6, RALA, PRR22, EFNB1, EFHB, POU2F2, HIP1, RGPD3, TCP10L, KCNIP4, NCK1, MICOS13, NR0B1, PGAP1, CLCF1, SLC2A11, ENPP6, AGPAT1, GABBR1, TNIP3, EIF4A3, SYNGR4, C1orf226, FGD1, CCDC112, CFAP95, EFHC1, ZDHHC16, ATP6V0E2, MPHOSPH10, PPP1R18, EXOC3L2, GATA1, EBF1, PSMD2, DDX17, NTF4, ADGRA2, ABI2, SNAPC1, SFRP5, SCYL1, LTBP4, OR2Z1, CNTD1, SRPX2, PNMA5, NKG7, ARFGEF2, USP6, MTCL2, NSDHL, DIPK1A, SST, PRLH, SERPINA12, NOSTRIN, CALY, EEF1A2, GPAT2, CALML3, USH1C, FKBP10, PIP5K1A, ARID3C, S100P, OR51F2, NR2F1, A2ML1, HRC, BAIAP2L2, FANK1, BCAR1, SPACA5, SURF2, FOXK1, PHOX2A, SORCS2, NOS1, HDAC6, TFF2, IL1R2, PGAM4, HUS1B, LCN6, PCSK6, CDC42EP5, NGEF, PIGL, ZMYND15, VCY, SORBS2, NXNL1, SPINK1, EMP3, C1QTNF8, NOXA1, TP53BP2, HOXA10, EDN1, UQCC1, CLXN, CATSPER1, ACTR5, KRTAP2-4, DMRTC2, NOXO1, STRA6

Column: 12957_2022_2487_MOESM2_ESM.xlsx-promoter_939_homer-Unnamed_10
Genes (630): LCN6, EBI3, REC114, ATP1A4, PRKAR1B, EEF1A2, FSTL1, FKBP10, CPN2, PCSK6, PSG1, RHOBTB1, DDX17, MRPS22, DIDO1, POTEF, SLC16A2, MARCHF4, STRA6, AVPR1B, ZNF71, DLK2, OR51F2, C19orf81, PIP5K1A, DDX51, COPS9, ATP6V0E2, TBCB, IL3, IRGC, RPS6KL1, WHR1, OPN4, TMEM88, TRIM32, GTF2H2C_2, DEFB104A, HUS1B, AHR, LIFR, MOBP, CTAG2, MCCC1, FANK1, SELENBP1, NOTUM, SLC1A6, LOC728392, EFNB1, GABBR1, CPT1B, SKP2, EXOC3L2, SPANXA1, CAV3, ALOX12B, PLXND1, ALDH3A1, TCIM, SLC35E2B, SMU1, PDCD1, ELMO3, CENPB, SURF2, PSPC1, SLC4A2, PMPCA, IRF7, SSTR3, ZNF320, NME2, PPP1R3F, FAH, PPT2, FAM178B, BANF1, SCGB1A1, KPRP, GBX1, ZDHHC16, ACER2, MUC6, VCY, ADAMTS9, PI16, HRC, LILRB4, BHLHA15, SLC2A11, GABRA4, ZNF512B, CELF6, CX3CR1, OR6V1, PXMP2, TNIP3, PTAFR, PGAM5, SERINC2, EIF4A3, NXT2, CCDC15, KRT72, CABS1, ZNF773, GPR142, ADGRA1, RPS29, ABI2, PLEKHA7, ADSS1, ASPA, PLEKHB1, CXorf49B, NUP155, ZNF705B, SLC24A1, KCNJ11, FCHSD1, BCAR1, PKM, DOK7, NTF4, SLC6A19, SERPINA12, SLC25A6, TP53TG3B, CRYGA, CLCF1, SPINK1, MPHOSPH10, ARSA, ARHGAP45, DMRTC2, CLDN7, NANOG, ITIH3, HCCS, MAMLD1, TMOD4, UBE2L3, CYFIP1, CD200, SCYL1, RBBP8NL, ABCD1, SEZ6L2, FBXO17, XRCC3, PLEC, FASLG, VWA7, EFHC1, THOC7, HAMP, CIMAP1D, SNAPC1, EFNA1, KCNE2, FAM186A, TRIM15, SHOX, FAM90A7, PYCR1, LRRC8E, CMYA5, DIPK1A, PLA2G2E, COL9A1, ZNF585B, KRTAP2-4, C9orf43, SPHK2, KLF17, TMEM92, BAGE, SPANXA2, FGFR2, CDK10, TMEM8B, RANBP1, RGPD3, SMYD3, LRRC24, CLPSL1, CTNS, MLF1, FEZ2, NIPA1, SLC13A2, PABIR2, CST3, RTP5, LRRC37A2, TP53BP2, ST3GAL4, PLIN2, MB, SSC5D, TRIM10, MTCL2, CFAP157, ARHGAP40, OPN1LW, TMEM125, HPF1, FTHL17, MAGEA12, ANAPC7, EMD, C2CD2, MUC5B, DMTN, ACKR1, LDOC1, POTEI, EFHB, C2orf81, PON3, PCP2, CALY, KRTAP10-11, CREB3, ZNF845, NSDHL, MS4A12, ANO7, CSAD, FAM221B, NR2F1, MARVELD3, ZNF18, DBP, ELMOD1, KLHL40, SLURP1, RGS3, MAB21L4, CNTD1, NCKAP1, SLC45A4, CACNB4, CRYGC, FGD3, RAB21, NOSTRIN, HSCB, MAGIX, COX8C, PKD2L1, SPRING1, SLC35G3, SSBP2, HOXA10, GSR, LRRC37A, DNAI1, FXYD1, CNTNAP4, NLGN2, CCKAR, ZNF300, KCNAB3, RGPD4, ACYP1, DNAJB5, PIGL, COL8A1, PROX1, SSTR5, BDKRB2, SPACA5, SPATS1, NKPD1, RFX4, SULT2B1, RGS11, PCED1B, GDF11, NGEF, ATP6V1G2, PRRG3, LMNA, NEDD4L, KRTAP2-3, AGR3, TOPAZ1, LNX1, LIM2, TBL3, TGM2, SFRP5, AKIRIN2, SLC37A4, SORCS2, MRGPRG, RBM42, NOXO1, KLHL22, DYNLT4, ORC4, AURKC, CARHSP1, FOXJ2, GPR101, MAMSTR, CALML3, PASD1, KLK14, MUC4, RHPN2, ZNF48, RPL7L1, EMP3, TTBK1, TPTE2, RALA, REX1BD, C1QTNF8, ALDOC, PHOX2A, PDE4A, DDR1, MAP3K20, CCDC8, PSMD2, SLC28A2, MLLT3, BAIAP2L2, NCK1, CPNE1, EBF1, KCNT1, NCOA3, RXFP1, GSE1, GRHL1, ZHX2, GARIN1B, USP6, SORBS2, UBE2I, ANO6, PRLH, MINK1, CSF2RA, NOXA1, ADGRA2, ZNF462, CNTNAP1, AP2A2, NFIX, BACH1, ZNF180, JPT2, DCHS1, ZNF662, PAXBP1, INSL3, FAM222B, KCNIP4, RNF186, TG, AMZ1, PNCK, FGD1, SLC45A2, SERPINB13, DIP2C, ACTR5, C1orf54, SST, ASB2, CLDN2, FASTKD1, MREG, FBXO44, FOXN2, SYNGR4, SLC29A4, UBE2U, GRK7, FXYD5, CCDC112, ITPK1, NEK7, TMEM256, CST1, PDCD6, SPAG11A, DGKZ, SULT1A4, CDC42EP5, SRPX2, TRIM2, AMN, IPO9, NR0B1, HOXB6, INAFM1, IGF2BP2, PRAMEF19, TSPY2, MEIKIN, THPO, TEX12, USP17L4, EOLA1, CLEC3A, HBD, ELK1, SMAD4, NOS1, TMEM201, NLRP7, PCGF3, NPHS1, TMEM132E, PRAF2, VILL, PCTP, GDPD3, POU2F2, HIP1, CACNG7, NDUFA1, TMC5, NAT14, SERPINF2, THUMPD2, NKX6-3, TBCD, KCTD21, PTPRN2, SV2B, AADAT, PANX2, LRFN1, NSD2, NUFIP1, PLIN3, ECE1, RASGRP4, TMEM35A, NDUFAF1, TNFSF9, ARID3C, SP6, GP6, NT5DC2, ADGRG1, SBNO2, HDAC6, GPAT2, PMEL, GNG8, HIRIP3, PNPLA1, TRIM24, OR5D18, FHOD3, CIMIP2A, INAVA, RIT2, MRGPRE, AGPAT1, SPAG7, RBM10, KRTAP10-12, CGREF1, METAP1, HNF1A, DEFB108B, PRR22, BMERB1, KCNA7, S100P, KRTAP2-1, ENPP6, ACTN2, RIPOR3, FCMR, SCNN1G, SYT3, ARFGEF2, EMILIN1, MAGEA4, EFNA2, PSMD5, RALYL, SYT12, ARHGEF4, CRTAM, PAQR4, LITAF, RNF113A, PGAP1, MBP, ATN1, ABR, AP1M2, APOBEC3F, KLHL33, ARHGEF1, FDFT1, ZNF74, TMEM54, SEMA3F, NAPB, TELO2, HOXA5, FOXK1, UQCC1, CLCN2, LTBP4, CUL1, LYPD4, PPP1R18, IQANK1, SERF2, HDC, LCK, TMEM213, ADAP1, UBXN2B, ZNF239, INSL6, ARHGEF9, IL36RN, UBE2QL1, NPIPA7, HIPK4, ADGRF5, GATA1, GPANK1, LSP1, PDE4DIP, ANKRD40CL, GRIA3, ZMYND15, ZNF114, MAP3K7CL, PNMA5, SACK1E, CD320, PRDM14, IGSF9B, MC5R, ZCCHC24, A2ML1, SCNN1A, SPATA46, RUBCNL, OR6B3, SENP6, WIZ, RPS16, SCAP, RHOT2, RNF183, TNS2, CRYAB, KCTD11, SYCE1, DFFB, CCDC83, ASPHD1, SLC16A5, PGAM4, AQP2, MEAK7, RBFOX1, CLXN, OOEP, BEST2, POTEE, TTC34, TIGAR, CATSPER1, CFAP95, FZR1, CARD14, TMPRSS6, TFF2, SPANXD, OR2Z1, NKG7, ISM2, XAGE1B, JPH4, C1orf226, EDN1, USP17L8, IL34, TGM7, SNX8, VPS25, GGT5, CHM, MBD1, QRICH2, CHST7, RASGRF1, GRIK5, CRB2, PRR23D1, IL1R2, NCOR1, NME8, LSAMP, USH1C, GSPT1, NXNL1, TCP10L, SPI1, MUC12, CAP2, HNF4A, HAS1, GJC2, BAZ1B, PLEKHM2, SOHLH1, KCNH2, GRM4, MICOS13, PSMA1, SPACA5B
